Paper: PMC12611992
Source: Rummagene, which extracts columns of genes from supplementary tables. Genes are given as human symbols even where the study used another organism, and not in the table's order.

Column: 10456_2025_10017_MOESM1_ESM.docx-2-Gene
Genes (5): COLQ, ITGA6, ANXA8, SYT15, DNAH1
